Source: Rummagene, which extracts columns of genes from supplementary tables. Genes are given as human symbols even where the study used another organism, and not in the table's order.

Genes (6): SLC9A1 SLC9A2 SLC9A3 SLC9A5 SLC9A7 SLC9A8
Column: 12864_2022_Article_8761.nxml--Gene_name
Caption: The entire NHE gene family, **1**  The sequence information of C. nasus NHE gene familyNHE1NHEβNHE2NHE2-likeNHE3NHE5NHE6aNHE6bNHE7NHE8

Genes (7): GAPDH SLC9A1 SLC9A2 SLC9A3 SLC9A5 SLC9A7 SLC9A8
Column: 12864_2022_8761_MOESM1_ESM.docx-1-Gene
Caption: analysis of gene structure, conserved domains and motif was performed. The exon numbers of NHE**1**  Additional file 1

Paper: PMC9297642
